Paper: PMC5780333
Gene lists read by software from the paper's tables and supplementary files (Rummagene). Names were converted to human gene symbols, whatever the organism studied; row order is not kept.

Column: v1.xml-Table_1-Gene
Genes (9): PKP2 DSG2 DES JUP TMEM43 DSP DSC2 RYR2 TTN
